Paper: PMC13781049
Gene lists read by software from the paper's tables and supplementary files (Rummagene). Names were converted to human gene symbols, whatever the organism studied; row order is not kept.

Column: mmc2.xlsx-ST_index-Table
Genes (8): MMP11, CD82, DENND2B, SDCBP, CRYBG1, ST13, KLF6, ST7
